Paper: PMC13659912
Gene lists read by software from the paper's tables and supplementary files (Rummagene). Names were converted to human gene symbols, whatever the organism studied; row order is not kept.

Column: v1.xml-Table_3-Condition
Genes (8): C12orf57 C3 C4A C6 C9 C7 C2 C5
